Paper: PMC10624900 (part 4 of 7)
Source: Rummagene, which extracts columns of genes from supplementary tables. Genes are given as human symbols even where the study used another organism, and not in the table's order.

Column: 41467_2023_42825_MOESM13_ESM.xlsx-Module_32-SPPL2B
Caption: 55 co-expressed gene modules ranging from 27 to 764 genes in size (Supplementary Data **10**)  Supplementary Data 10
Genes (184): ACAD9, ADCK1, AGER, ALDH16A1, ALKBH4, ALKBH6, ALPK1, ANAPC2, ANGEL1, ANKS3, AP4M1, ARFGAP1, ASCC2, ATG2A, BTBD19, BUB1B, C1RL, C1orf159, C2orf92, CCDC15, CCDC22, CCDC71, CCNL2, CDK5RAP3, CFAP410, CHKB, CHTF18, CIB1, CLEC2D, CNTROB, CPT2, CREB3L1, CUL7, DBNL, DDX3Y, DENND2B, DHRS7B, DNAJA3, DNAJC17, DNHD1, DUS1L, DVL3, ELAC2, EME2, ENKD1, ERCC2, EXD3, EXOC3, FBXL18, FN3KRP, FPGS, GAS6, GATD1, GGA1, GIGYF1, GLYCTK, GPS1, H1-10, HDAC6, HLA-DRB5, HSF4, HTRA3, IFT122, IKBKG, IL17RC, INAFM1, INO80B, JMJD4, JMJD7-PLA2G4B, KIF18B, KRABD3, LENG8, LMBR1L, LMF1, LTB4R, MAN2B1, MAN2C1, MAU2, MCM5, MEAK7, MIDN, MMP24OS, MTA1, MTG1, NAA40, NAGLU, NASP, NBPF15, NCOR2, NDUFV1, NOD1, NOP53, NPEPL1, NPIPB12, NT5C, P3H1, PABPN1, PAXIP1, PCGF3, PCIF1, PEX16, PHB2, PHRF1, PHYKPL, PIDD1, PIGQ, PLXDC1, PNPLA7, POLL, POLM, POLR2A, PPIL2, PPP6R2, PRKRIP1, PRPF40B, PRPF6, PSMG4, RAB4B, RASA4B, RELB, RHOT2, RNF113A, RNH1, RPAP1, RPS6KB2, RUSF1, SAXO4, SF3A2, SIN3B, SLC35H1, SLC38A12, SLC9A8, SMARCD2, SNAPC4, SNRNP70, SPG7, SPNS1, SPRYD4, SPSB3, STK25, STK32B, SUV39H1, SZT2, TBC1D17, TBC1D22A, TBCC, TBCD, TCF25, TMEM134, TMEM259, TNFAIP2, TPCN2, TRAFD1, TRAPPC12, TRAPPC9, TRMT10B, TRMT2A, TTF2, TUBGCP2, TUBGCP6, TXNRD2, UBAC2, UBOX5, UBXN11, UBXN6, USP20, USP5, UVSSA, VPS51, WDR59, XPC, XRRA1, YJU2B, ZBTB48, ZNF223, ZNF276, ZNF445, ZNF496, ZNF513, ZNF580, ZNF629, ZNF687, ZNF783, ZNF839

Column: 41467_2023_42825_MOESM13_ESM.xlsx-Module_34-C1orf112
Caption: 55 co-expressed gene modules ranging from 27 to 764 genes in size (Supplementary Data **10**)  Supplementary Data 10
Genes (242): AASS, ABCA9, ACSF3, ADNP2, AFF1, AKAP13, AKT2, ALG14, ANAPC10, APOL4, APTX, ARG2, ARHGAP6, ARID2, ARIH2, ARK2N, ASAH2B, ASPSCR1, AZI2, BRD9, BSDC1, C1QTNF6, C2CD3, C2CD4A, C4orf36, C5orf63, CALCOCO1, CCAR1, CCDC174, CCDC9, CCL2, CCNK, CCNT1, CDK12, CDK5RAP2, CEACAM19, CEP72, CEP89, CHD1, CHD2, CHMP1B, CIART, CLCN6, CLN6, CPSF2, CPSF7, CREM, CTH, CUL1, CWF19L1, DAGLB, DARS2, DDX17, DDX55, DGKD, DRC3, EDRF1, EFCAB3, EHMT1, EIF2AK3, ELMOD3, EMSY, ENTR1, EPC1, EPG5, EPS15L1, ERCC5, ERN1, FAM13A, FANCE, FBXO42, FUBP1, GABPB2, GMEB1, GNE, GOLGA4, GTF2IRD1, GYS1, HDAC4, HELQ, HINFP, HNRNPA3, ICE1, IGF2R, ING5, KANSL2, KDM4C, KDM5D, KDM6A, KIAA1328, KLHL33, KMT2C, KMT2E, LAMA2, LBHD1, LEMD2, LIMS3, LIMS4, LIN37, MC1R, METTL23, METTL2B, MIS12, MLH1, MNT, MOCOS, MORC4, MTG2, MZF1, N4BP2L1, NBPF10, NBPF14, NBPF9, NCAPH2, NCOR1, NEDD4, NFE2L2, NFYC, NOP58, NPIPA1, NPIPA7, NR4A3, NT5C2, OFD1, OGT, OR4F17, OTUD3, PCDHGA10, PCDHGA11, PCDHGA2, PCDHGA4, PCDHGA5, PCDHGA6, PCDHGA8, PCDHGA9, PCDHGB2, PCDHGB6, PCDHGC4, PCSK7, PDE10A, PDE7A, PDE8A, PDGFRA, PDPN, PHF20, PHF8, PHKG2, PID1, PILRB, PIP5K1A, PKDCC, PLAGL1, PNN, POLR2J3, PPP2R1B, PPP2R2D, PRDM10, PRPF38B, PRPF8, PRPH2, PSPC1, RAB17, RASEF, RBM33, RHBDD3, RSRC2, SAFB2, SEC31B, SFPQ, SH3BP5, SHQ1, SIK2, SIRT1, SIX4, SLC22A3, SLC43A1, SLC60A2, SLTM, SMC5, SMYD4, SNIP1, SON, SORBS1, SVEP1, SVIL, TANK, TBK1, TEX10, TGFBR3, THADA, THBS2, THOC1, TIGD1, TMEM186, TMEM39A, TMEM41A, TMF1, TNFSF15, TRIM62, TRMU, TSPYL2, TTPAL, TXLNG, UBR5, UCKL1, ULBP1, UMPS, USP24, USP53, USP7, USP8, USP9Y, VRK3, WDR25, WDR55, WDR73, WDR90, XAB2, YTHDC1, YTHDC2, ZBED5, ZBTB43, ZBTB5, ZCCHC8, ZFC3H1, ZHX2, ZNF121, ZNF227, ZNF284, ZNF300, ZNF324, ZNF337, ZNF419, ZNF446, ZNF549, ZNF557, ZNF649, ZNF79, ZNF841, ZNF844, ZNG1B, ZSCAN21

Column: 41467_2023_42825_MOESM13_ESM.xlsx-Module_35-CFLAR
Caption: 55 co-expressed gene modules ranging from 27 to 764 genes in size (Supplementary Data **10**)  Supplementary Data 10
Genes (174): ABCA10, ABCA6, ABCC9, ADAMTS17, ADPRHL1, AGO2, AGO3, AIFM2, AMOTL1, ANKRD23, AP1M1, ARFGEF2, ARHGEF7, ARID1B, ARMC8, ARRDC2, ASB5, ASCC1, ASXL1, ATP6V0A1, AVL9, BCAS3, BCL2L11, BCL2L12, BEST3, BHLHE40, BMAL1, BMF, C15orf40, CBFB, CBLB, CCBE1, CCDC142, CCDC18, CCDC77, CEP85L, COA1, COL4A3, COL4A4, COMMD4, DAPK2, DEPTOR, DGCR8, DPH7, E2F6, EBF2, ECHDC3, EDEM3, EID3, EMG1, ENO3, EYA4, FAM229A, FARS2, FOXO3, GGT7, GHR, GPR157, HARBI1, HDAC8, HYKK, IRS1, KAT7, KDM7A, KHDC4, KHNYN, KLC1, KLHL41, LIMD1, LOXL4, LPL, LRRC47, MAD2L1BP, MARK3, MAST2, MAVS, MCPH1, MED13L, MED25, MED28, MEF2D, METTL16, METTL22, MLXIP, MPST, MSS51, MTMR14, MYO18B, MYOM3, MYPN, NDUFA9, NEU3, NFATC1, NKAPL, NOL3, NPIPB3, NPIPB4, NPIPB5, NPLOC4, NRDC, NRF1, NSMCE2, NSUN4, NSUN5, OXNAD1, PAFAH2, PCNT, PHF12, PHKG1, PNPLA2, POMT2, POPDC2, PPCDC, PROB1, PSEN1, PSME4, RAB21, RBM28, RPAIN, RPP14, RPP38, RPS4Y1, RPS6KB1, S1PR2, SCAF8, SCN5A, SEMA6C, SLC25A34, SMG1, SPIDR, SPRY4, SPSB1, STARD13, STRN3, TACC2, TADA2B, TFPI, TLK2, TMEM200A, TP53INP1, TRIM27, TRIM41, TRIM52, TRIM72, TRNAU1AP, TTN, TYW1B, UBAC1, UBE2D1, UBE3C, UBE4B, UNKL, VIT, WDR62, WHAMM, ZC3H10, ZFHX3, ZFYVE1, ZNF230, ZNF333, ZNF343, ZNF394, ZNF397, ZNF432, ZNF438, ZNF507, ZNF526, ZNF552, ZNF587, ZNF587B, ZNF805, ZNF814, ZRANB1, ZXDC

Column: 41467_2023_42825_MOESM13_ESM.xlsx-Module_36-HSPB6
Caption: 55 co-expressed gene modules ranging from 27 to 764 genes in size (Supplementary Data **10**)  Supplementary Data 10
Genes (262): AAR2, ABCC1, ABRAXAS1, ABT1, ACAA2, ACTC1, ADGRE5, ADH1B, AGTR1, AKAP1, ALDH1B1, ALPK3, ANAPC15, ANKRD27, ARHGEF6, ARL17B, ASB2, ATP6V0A2, B4GALT7, BACH1, BBC3, BCKDHA, BRI3, C11orf96, C1orf198, CAMLG, CASZ1, CCN5, CD276, CDC42EP3, CDCA7L, CDKN2B, CHRAC1, CIAO2B, CKMT2, CNOT10, COQ10B, CORO2A, CRBN, CRCP, CREBZF, CTHRC1, CTPS1, CTSD, CYC1, DAPK3, DCAF4, DDT, DDX28, DENND6A, DES, DIAPH2, DMD, DNAJC24, DNTTIP1, DPYSL3, DTL, DUS2, DUSP11, DUSP28, DYM, DYRK2, EDA2R, EEF1B2, EEFSEC, EEPD1, EIF2S3, EIF3F, EIF3K, EOGT, ERCC6L, EXOSC5, FABP4, FAM13C, FBXO32, FBXW4, FCF1, FECH, FHL1, FHL2, FILIP1, FILIP1L, FOXJ2, FRG1, FST, GADD45A, GPX3, GTSE1, GYG1, HBB, HRC, HSDL2, HSPB7, HSPBAP1, HYCC1, IFT43, IGBP1, IMMP2L, KANSL1, KATNA1, KIF20A, KLF10, KLHL21, KLHL30, KLLN, KRT34, KTI12, LAMC1, LGALSL, LSM6, MAP3K20, MBNL1, MCAT, MCM6, MCMBP, MED17, MED27, METTL3, MME, MOCS1, MOGS, MSRB1, MTHFD2, MTLN, MYO1E, MYOM1, NAF1, NDUFAF2, NEK2, NIBAN1, NKAPD1, NRBF2, NTAQ1, NTF3, ORC1, P4HA3, PAM16, PCGF6, PCLAF, PDK4, PDLIM3, PDLIM5, PDPR, PHF5A, PHLDA3, PLA2G15, PLA2G4C, PM20D2, PMCH, PNLIPRP3, POGLUT1, POLD4, POLE2, POLR3GL, POU2F2, PPP1R12B, PPP3CC, PRKAB2, PRKAR2A, PROSER3, PRR11, PRUNE2, PRXL2C, PSMA7, PTGIR, PTPN3, QSOX1, RARRES1, RARS2, RBM14-RBM4, RBM24, RBM38, RBM44, RCL1, REX1BD, RFESD, RFFL, RPL10A, RPL13, RPL23A, RPL29, RPL30, RPL32, RPL37, RPL38, RPLP0, RPLP1, RPLP2, RPP25L, RPS12, RPS15, RPS16, RPS23, RPS25, RPS27, RPS5, RPS8, RRAD, RRP15, SDC4, SELENOH, SELENOM, SEPHS2, SFRP4, SGCA, SIVA1, SLC16A7, SLC25A32, SLC2A4, SLMAP, SLX1B, SLX9, SMOC2, SNRPB, SNTB1, SORT1, SOX4, SPEG, SPOCD1, STBD1, STEEP1, STS, SWSAP1, SYNJ2BP-COX16, SYNPO2, TAF11, TAF4B, TANGO2, TAS2R30, TATDN1, TCP11L2, TDG, TEAD3, TENT5C, TFB1M, TIMM17B, TIMM23B, TIMM50, TM9SF1, TMEM131L, TMEM70, TOMM5, TPT1, TRMT13, TWF2, UBA52, UBAP2, UBE3D, USP13, USP15, VPS26C, WFDC1, YIF1A, ZBTB35, ZCCHC7, ZNF414, ZNF564, ZNF699, ZNF77, ZNF784, ZNF850, ZNG1E

Column: 41467_2023_42825_MOESM13_ESM.xlsx-Module_37-M6PR
Caption: 55 co-expressed gene modules ranging from 27 to 764 genes in size (Supplementary Data **10**)  Supplementary Data 10
Genes (305): ABCA1, ABCB7, ADSL, AK2, ALKBH1, ANKRD1, ANKRD10, AP1G1, APOL6, ASCC3, ASPM, ATR, ATRIP, BCLAF1, BCS1L, BFAR, BLVRB, BOD1, BTF3, BUB1, BZW1, C19orf53, C1GALT1, C22orf39, C5orf22, C6orf132, C6orf62, CAST, CCNB1IP1, CD55, CDK7, CDKAL1, CEBPZ, CENPU, CEP20, CEP83, CNBP, CNOT2, COPS5, CSDE1, CTDSPL2, CUTC, CYB5R1, DAP3, DCAF13, DCPS, DDI2, DDX18, DDX20, DDX46, DDX50, DDX59, DERL1, DERL2, DHX29, DHX36, DIS3, DRG1, ECPAS, EIF2A, EIF2B3, EIF2B4, EIF2S1, EIF3D, EIF3H, EIF3J, EIF3L, EIF3M, ELP2, ELP3, EMC8, ERAP1, ERRFI1, ESCO2, ETFA, EXOSC2, EXOSC8, EXOSC9, FASTKD2, FDFT1, FDXACB1, FGD4, FIBIN, FNDC3B, GABARAPL1, GAPVD1, GBE1, GDI2, GFM1, GLRX5, GNL2, GSR, HADHB, HAT1, HAX1, HBP1, HEATR1, HELLS, HMGN4, HNRNPK, IDE, ILF2, IMMT, INTS13, INTS4, IPO7, JAGN1, KPNA1, LIMS1, LMAN1, MAK16, MDM2, MED4, MKRN2, MRPL20, MRPL24, MRPL3, MRPL40, MRPL58, MRPS18A, MRPS27, MRPS7, MRPS9, MTDH, MTHFD1, MTRR, NAA15, NAA25, NAA35, NACA, NAP1L1, NCOA4, NDUFAF7, NGDN, NGLY1, NOL10, NPM1, NRIP1, NT5C3A, NUP153, NUP155, NUP35, NUP85, NUP98, ODC1, ORMDL2, OSBPL9, OSER1, OTUD6B, PCBP2, PDE4D, PHAF1, PIP4P1, PIR, PLAA, PLCE1, PMP22, PNO1, POLE3, POLR1B, POLR1C, POLR1E, POLR1F, POLR2B, POLR2C, POLR2M, POMP, PPDPFL, PPP6R3, PREP, PRKAA1, PRPS1, PSMA1, PSMA3, PSMA4, PSMA5, PSMA6, PSMB2, PSMB3, PSMB4, PSMB5, PSMC1, PSMC6, PSMD1, PSMD13, PSMD14, PSMD4, PSMD6, PSMD9, PSMG2, PUM1, PUM3, PWP1, R3HCC1L, RAB12, RABGGTB, RAF1, RAPGEF6, RBM34, RBM39, RCOR1, RINT1, RIOK3, RNF181, RNF185, RNF25, RPIA, RPL10, RPL14, RPL22, RPL23, RPL36A, RPL36AL, RPL4, RPL7, RPRD1B, RPS6, RPUSD4, RRN3, RTRAF, RXYLT1, SAAL1, SARNP, SCAF11, SDAD1, SDE2, SEC22B, SEC24B, SEC31A, SEC63, SLC15A4, SLC25A3, SLC7A6, SMNDC1, SMU1, SNRNP40, SNW1, SPATA18, SPG21, SPTY2D1, SREK1, SRP54, SRP72, SRSF1, SRSF3, SRSF6, SSBP1, SSR2, STOML2, SYAP1, SYNCRIP, TAF9, TBC1D15, TBCE, THAP12, THG1L, TIMM23, TLE4, TMA16, TMEM131, TMEM87A, TPP2, TPX2, TRIT1, TRMT5, TRMT61B, TSR1, TSTD2, TTC27, TTC4, TXNRD1, UBC, UBR1, UBXN4, UCHL3, UCP2, UQCRC2, USP16, USP3, USP37, USP38, USP39, UTP11, UTP14A, UTP15, UTP25, UTP6, WARS2, WBP11, WDR3, WDR43, WDR75, WRN, XRCC5, XRN2, YME1L1, YTHDF2, ZBTB10, ZNF143, ZNF146, ZNF207, ZNF22, ZNF304, ZNF593, ZNG1A

Column: 41467_2023_42825_MOESM13_ESM.xlsx-Module_38-TMEM176A
Caption: 55 co-expressed gene modules ranging from 27 to 764 genes in size (Supplementary Data **10**)  Supplementary Data 10
Genes (227): ABCE1, ABHD11, ABHD5, ACKR3, ACTR3B, ADM, ADPGK, AEN, AGFG1, AGTRAP, ALAS2, ALKBH2, ARRDC3, ATAD5, ATF3, ATF6, ATP6V0B, BRIP1, BTG1, BTG2, C11orf24, C1S, C9orf72, CAMK2D, CCNB2, CCNL1, CD163, CD163L1, CD209, CD38, CDCA2, CDCA8, CEBPB, CEBPD, CFD, CHCHD10, CHURC1-FNTB, CISH, CITED2, CITED4, CLEC2B, COA4, COA7, COL12A1, CSKMT, CSRNP1, CTSB, CTSC, CX3CL1, CXCL2, DAZAP2, DCAF12, DDIT3, DDX3X, DHODH, DIMT1, DLGAP5, DUSP10, EGR1, EIF1, EIF1AY, EIF4A1, ELAC1, ELL2, EMC9, EMD, ESPL1, EZH2, FAAP24, FABP5, FARSB, FGF7, FGG, FLVCR1, FOSB, FSTL1, FSTL3, FTH1, G0S2, GABPB1, GALNT6, GART, GDPGP1, GINS1, GLA, GPCPD1, GPRC5A, GZF1, H3-3B, H3C12, H3C2, H3C3, HJURP, HLA-DRB1, HMGB2, HMOX1, HNRNPD, HSD17B10, IER2, IFI30, IFRD1, IL1B, IL1R1, IL33, INTS10, IQCB1, ITPA, JUN, KCNJ5, KLF6, KNL1, LACTB, LENG9, LGMN, LIAT1, LMCD1, MAPK1IP1L, MAT2A, MCOLN1, METTL1, MKI67, MRPL2, MRTO4, NABP1, NAMPT, NFKBIZ, NLN, NMD3, NPM3, NRP1, NSMAF, NUP58, NUSAP1, NXF1, OSGIN1, PABPC1, PABPC4, PAICS, PAPPA, PARL, PDIA5, PIF1, PIGA, PIM2, PLAU, PLB1, PLEKHO1, PLIN2, PLK2, PLK3, PNRC1, POLD3, POLR1G, POLR1H, PPARG, PPP1R15B, PRR13, PSENEN, PTGS2, PTP4A1, PTX3, PXK, QTGAL, QTRT2, RABEPK, RACK1, RASGEF1B, RBM7, RELT, RFC2, RGS16, RHOB, RLIM, RNF149, RPL12, RPL19, RPS2, RPS24, RUNX1, SCMH1, SCML1, SEC24D, SEH1L, SELE, SERPINB2, SERPINB8, SFR1, SLC1A5, SLC20A1, SLC25A21, SLC30A7, SLC4A1, SLC5A6, SNAPC1, SNRK, SNRPA1, SNX5, SPC24, SRSF2, SRSF7, STK17B, TAF1D, TCIM, TGFBI, TGIF1, TIGD2, TINF2, TIPARP, TMEM107, TMEM138, TMEM154, TMEM165, TMEM167B, TNFSF9, TP53, TRA2B, TRIB1, TRIM58, TROAP, TUBE1, TYMS, U2AF1, VMP1, WDR74, YDJC, ZBTB24, ZFP36

Column: 41467_2023_42825_MOESM13_ESM.xlsx-Module_39-TSPAN6
Caption: 55 co-expressed gene modules ranging from 27 to 764 genes in size (Supplementary Data **10**)  Supplementary Data 10
Genes (161): AAMDC, ABCA8, ACAD10, ACADL, ACOX2, ACSF2, ADAMTS12, ADAMTSL1, ADAMTSL3, AHNAK2, AKR1B1, ALDH1L1, ALDH7A1, ANXA8L1, ARHGEF37, ARHGEF40, B3GNT9, BMP5, BOC, C16orf95, C19orf33, CCHCR1, CCN4, CCNG1, CD248, CDC14A, CDKN1B, CDKN1C, CEMIP, CHST15, CLCN2, CLDN1, CLDN11, COL11A1, COL1A2, COL4A6, COL9A3, CRYGN, CYB5A, CYBRD1, CYP26B1, CYP27A1, CYP3A5, DISP1, DMKN, ECM2, EDA, EFEMP2, EFS, ELL3, ENPP1, ERBB2, F10, F3, FAM20A, FCGRT, GATAD1, GLI3, HCAR1, HFE, HIF3A, IFT25, IL18, INSRR, ISLR, ITGBL1, ITPR2, JUP, KLHDC7A, L3HYPDH, LRP1, LRRN4CL, LSS, LTBP2, MAB21L1, MAF, MASP1, METRNL, MLPH, MOB3C, MRC2, MXRA8, MYO7A, NBL1, NFE2L1, NID1, NINL, NPIPA5, NRP2, NTRK3, NUDT17, NUPR1, NUTM2D, OAF, OLFML1, OMD, OSR1, PABPC1L, PAPLN, PAQR5, PARD6G, PCDHB10, PCDHGA3, PCSK9, PGR, PIGG, PLA2G6, PLA2R1, PLEKHA2, PRDM6, PRLR, PTGDR, PTK7, PTPRU, PYROXD2, RAD51, RALGPS2, RASSF2, ROR2, SCARA5, SCUBE1, SEMA3B, SESTD1, SH2D4A, SH3D19, SLC16A12, SLC17A5, SLC6A13, SLC6A20, SPATA6, SSC5D, STRA6, SYNRG, TACC1, THSD4, TIGD6, TMEM132C, TMEM200B, TMEM236, TP53I11, TP53I3, TSKU, UACA, UNK, UPK1B, USP51, VKORC1, WDR86, WDR91, WLS, WNK4, WNT5B, XXYLT1, ZBED3, ZBTB37, ZIC2, ZKSCAN7, ZNF135, ZNF160, ZNF20, ZNF224

Column: 41467_2023_42825_MOESM13_ESM.xlsx-Module_40-VPS41
Caption: 55 co-expressed gene modules ranging from 27 to 764 genes in size (Supplementary Data **10**)  Supplementary Data 10
Genes (158): ABCA4, ABLIM3, ACSS3, AFAP1, AFAP1L1, AFDN, AKAP12, ALCAM, ALDH1A2, ANKRD33B, APCDD1, APOE, APP, ARHGAP24, ARHGEF5, ARPIN-AP3S2, ASS1, ATP1B3, BEND5, BHMT2, BICC1, BIRC3, C16orf89, CCDC8, CCND1, CD274, CD83, CLEC3B, CLIC6, CLN8, CPZ, CRABP1, CRABP2, CTR9, CTSL, CYP1B1, DDR2, DENND5A, DNAL4, DSC3, DSG2, DSP, EFNB1, ENPP6, EPHX1, EPSTI1, EYA1, EYA2, FAM162A, FERMT1, FGD6, FMOD, GASK1A, GCNT2, GK5, GLB1L, GLB1L2, GLCE, GOLGA2, IFI6, IFIT2, IFIT3, IGF2, IGSF10, IL12A, IL34, INCENP, KAZN, KCNK2, KCNT2, KDM3A, KDR, LDAH, LFNG, LGALS3BP, LHFPL2, MDK, MID1, MPZL1, MX1, NBPF3, NDRG1, NHSL1, NHSL2, NLGN2, NNAT, NR4A2, ODF2L, OGN, ORMDL3, PCDHB2, PCDHB7, PCOLCE, PEAK1, PGRMC1, PHACTR2, PHLDA1, PKP2, PLEKHG4B, PPFIBP1, PTGDS, PTN, PTPN9, RAB29, RAB3IL1, RARRES2, RHOJ, RIGI, SAMD9L, SBF2, SDC1, SEC14L6, SEL1L3, SEMA5A, SERINC5, SERPINB9, SH3PXD2A, SKIDA1, SLC13A3, SLC13A4, SLC16A2, SLC22A23, SLC41A1, SLC5A5, SLC7A11, SLCO1A2, SMAGP, SMG6, SNCAIP, SPAG4, SPINT2, STAP2, STC2, SWI5, SYTL4, TFDP1, THTPA, TMEM97, TNFAIP3, TNFRSF11B, TRAF4, TRIB2, TRIM22, TWIST1, UAP1L1, UBL4B, UNC5B, UST, VANGL2, VPS35L, WDR45B, WNT2B, ZBTB9, ZC3H7B, ZNF185, ZNF214, ZNF665, ZSWIM6

Column: 41467_2023_42825_MOESM13_ESM.xlsx-Module_41-CFH
Caption: 55 co-expressed gene modules ranging from 27 to 764 genes in size (Supplementary Data **10**)  Supplementary Data 10
Genes (153): ABI3BP, ADAM12, ADAM9, ADGRG2, AK3, ALDH1A1, ALDH1L2, ALG2, ANO6, ANXA2, AOX1, APLP2, ARHGAP20, ARHGAP28, ARHGEF35, ARPC4-TTLL3, ATP13A3, ATP6V1G1, ATP7A, AVPI1, B4GALT4, BAMBI, BMP1, BNC2, BTG3, C2, C3orf52, CAPZB, CCDC80, CDC50B, CDH1, CERS5, CFAP300, CHID1, CHP2, CLEC1A, CLMP, COMMD10, COPB1, COPZ2, CPQ, CPXM1, CPXM2, CREB3L2, CSTB, CTNNB1, CUBN, CXCL3, CXCL8, DAB2, DENND4C, DHRS1, DMTF1, DNAJC10, DNASE1L3, DNMBP, DUSP1, EGFLAM, EVA1C, EXT1, FAM114A1, FAM149B1, FAM76B, FAM91A1, FARP2, FCHSD2, FGL2, FKBP10, FKBP14, FMO4, FNDC3A, FUCA2, GALNT10, GLOD4, GMDS, GORAB, GXYLT2, HERPUD1, HEXB, HPS5, ICAM1, IFIT5, IFT74, IMP3, INTS14, JAM2, LAMA4, LAMB1, LEPR, LRIG3, LRRC42, MAST4, MIA2, MLLT10, MMP19, NBPF8, NET1, NID2, NPHP3, OXTR, PAM, PCDHB16, PCDHB9, PHF11, PHLDB2, PIP5KL1, PLPP5, PODN, POT1, PRDM1, PRG4, PROS1, PRRC1, RIOK1, RSPRY1, SCNN1A, SERPING1, SLC2A10, SLC39A9, SLFN12L, SMIM14, SMPD1, SNAI2, SNX2, SNX9, SPDYA, SPG11, SPTLC1, ST6GALNAC2, STN1, SULT1C4, TAB3, TAX1BP3, TCTN3, TFPI2, TLCD3A, TRIO, TTC19, TUG1, UHRF2, UNC13B, URB1, VCAM1, VIM, VPS54, WDR11, ZC3HAV1L, ZDHHC6, ZNF132, ZNF433, ZNF44, ZNF550, ZSCAN12

Column: 41467_2023_42825_MOESM13_ESM.xlsx-Module_42-WNT16
Caption: 55 co-expressed gene modules ranging from 27 to 764 genes in size (Supplementary Data **10**)  Supplementary Data 10
Genes (54): ADPRS, ARL13B, ARSI, C19orf44, C8orf88, CCDC33, CEP290, CMTR2, COL1A1, COLEC12, DACT1, DCDC2, DGUOK, DZIP1L, ECRG4, ELOB, EVC, FAM180A, FBN2, FBXL7, FOXC2, FRZB, FZD2, GAS1, GJB2, GLT8D2, GPC6, GPR78, GYPC, ITIH2, JAM3, KCTD14, KIAA1755, KRT18, LOXL1, MFAP4, MXRA5, NFKBID, OLFML2B, OLFML3, PCDHB11, PLXNC1, PRRX2, RAB24, RIPK4, SDC2, SELENBP1, SLC47A1, SUCO, TRIP6, TSHZ3, TVP23C-CDRT4, ZNF154, ZNF436

Column: 41467_2023_42825_MOESM13_ESM.xlsx-Module_43-SKAP2
Caption: 55 co-expressed gene modules ranging from 27 to 764 genes in size (Supplementary Data **10**)  Supplementary Data 10
Genes (142): ADAM28, AKAP10, ALOX5AP, AOAH, APBB1IP, ARHGAP15, ARID3A, ARRB2, ATG3, ATP6AP1, BCAT1, C1QA, C1QB, C1QC, C1orf162, C3AR1, C5AR1, C5AR2, CAPG, CCL5, CD177, CD53, CD68, CENPF, CEP55, CLEC4E, CLEC7A, CSF1R, CTSS, CXCR4, CYBA, CYTIP, DOCK2, DPYD, EMB, EVI2B, FCER1G, FCGR2A, FCGR2B, FGD2, FMN1, FYB1, GAA, GBP5, GCA, GMFG, GMIP, H2AC14, H2AC17, H3C11, H3C4, HAVCR2, HCLS1, HS3ST3B1, IL10RA, IL1RAP, IRAG2, ITGB2, KCNN4, LAPTM5, LCP1, LCP2, LIMD2, LST1, LYN, LYVE1, MAFB, MARCHF1, MERTK, MIS18BP1, MPP1, MRC1, MS4A7, NAIP, NCF2, NCKAP1L, NHERF1, NLRP2, NPL, NRG1, NXPH4, PAG1, PARP8, PAX8, PCYOX1L, PEDS1-UBE2V1, PGD, PIK3AP1, PISD, PLBD1, PLEK, PSTPIP2, PTPN6, PTPRC, PYGL, RAB37, RAB8B, RAC2, RAP2B, RASSF5, RBM47, REL, RGS10, RIN3, RINL, RNASET2, RPS6KA1, RUBCNL, RUMY1, SAMSN1, SELPLG, SERPINA1, SH3TC1, SHMT1, SIGLEC1, SLC37A2, SLC7A7, SMAP2, SMPD2, SOAT1, SPI1, SPON2, ST8SIA4, STARD5, SYK, TBXAS1, TFEC, THEMIS2, TLR1, TLR2, TLR6, TMEM71, TNFSF13, TUBB3, TYROBP, VAV3, VNN2, VSIG4, VTN, ZNF267, ZNF710, ZSCAN2

Column: 41467_2023_42825_MOESM13_ESM.xlsx-Module_44-ALDH3B1
Caption: 55 co-expressed gene modules ranging from 27 to 764 genes in size (Supplementary Data **10**)  Supplementary Data 10
Genes (131): APRT, ASTE1, ATOX1, ATP5F1D, B3GNT8, BOLA1, BPI, C1orf54, CCDC71L, CD84, CEP57, CLEC11A, CMTM3, CUTA, DPM3, DRAP1, DYRK4, EEF1AKMT3, ESPNL, ETHE1, FAHD2A, FAU, FUOM, FUT4, GLB1, GLIPR1, GPX7, H2AC11, H2AC12, H2AC13, H2AC15, H2AC20, H2AC25, H2AC4, H2AC6, H2AC7, H2BC12, H2BC12L, H2BC13, H2BC15, H2BC3, H3C1, H3C10, H3C13, H3C7, H3C8, H4C1, H4C13, H4C4, H4C5, H4C6, H4C9, HES4, HLA-DMA, INTS6, IQGAP2, IRF5, ISG15, JUNB, KIFC1, KRTCAP2, LAMTOR4, LOXL3, LRRC8E, LSM2, MACROH2A2, MAN1A1, MANBA, MBNL3, MED11, METTL26, MICOS13, NDC80, NUDT4B, OTUD1, P2RX4, PAN3, PDK3, PIGBOS1, PIGC, PLK4, PLPP6, PMAIP1, POLR2G, PPDPF, PPIL3, PRPS2, PYCARD, PYM1, QPCTL, ROMO1, RPL11, RPL13A, RPL15, RPL27A, RPL35, RPL36, RPL7A, RPL8, RPL9, RPS11, RPS20, RPS3, RPS4X, RPS9, RSRP1, SCN9A, SDHAF1, SEC16B, SERTAD3, SIGMAR1, SMCHD1, SSR4, TEC, TGFBR1, THSD7B, TIMCC, TIMM13, TMEM156, TMEM256, TMEM53, TMEM91, TRAF5, TSPAN31, TXN, UNC93B1, VASN, ZNF627, ZNF660, ZNF843, ZP3

Column: 41467_2023_42825_MOESM13_ESM.xlsx-Module_45-LUC7L
Caption: 55 co-expressed gene modules ranging from 27 to 764 genes in size (Supplementary Data **10**)  Supplementary Data 10
Genes (131): ACAA1, ACD, ACTG1, ADIPOR1, AP2S1, APBB3, APOL1, ARL8A, ARLN, ASNS, BAX, BHLHE40, BNIP3L, BPGM, C4B, CAPZA1, CCL20, CCL8, CD14, CD74, CFL1, CH25H, CHSY1, CLIC1, CNN3, CXCL16, DENND2D, DENND3, EDF1, EEF1G, EGR2, EIF4A3, EIF6, ENO1, ERO1A, ESM1, FBXO6, FCGR2C, FHIP1B, FOS, FTL, GADD45B, GBP1, GNB2, GRB2, GRINA, H2AC16, HES1, HFE, HIF1A, HILPDA, HLA-A, HLA-DPA1, HLA-DPB1, HLA-DRA, IKBKE, IL1RN, INSIG1, IRF1, ISOC2, ITGA4, JUND, KDELR1, KDM5B, LDHA, LGALS8, LGALS9, MIF, MILR1, MRPL17, MRPL55, MRPS26, NAGK, NEU1, NFKBIA, NFKBIE, NINJ1, NOB1, NOD2, PCDHB15, PDLIM4, PEMT, PGAM1, PLEKHG2, PLTP, PPIA, PRDX4, PSMB10, PSME2, PTGER2, PTTG1, RAB20, RAB42, RHBDF2, RIPK2, RMND1, RNASEK, RNF24, RPL3, SAT1, SDSL, SEC23B, SEC61B, SIK1, SLC16A3, SLC26A2, SLC2A3, SLC71A1, SPDL1, SPHK1, SPP1, SRSF9, STAB1, STING1, TCF7, TDP1, TFRC, TMED1, TMEM147, TMSB10, TNFSF13B, TOR1A, TPI1, TUBB, UBA6, UBE2S, VPS18, VPS33B, WDFY4, ZFP36L1, ZNF625

Column: 41467_2023_42825_MOESM13_ESM.xlsx-Module_46-CD4
Caption: 55 co-expressed gene modules ranging from 27 to 764 genes in size (Supplementary Data **10**)  Supplementary Data 10
Genes (109): ACAP2, ADAM17, ADAP2, ADRB2, AIF1, AKR1A1, ALG5, ALG8, APOBEC3G, ARHGAP18, B2M, BLVRA, BMP2K, CCL28, CDC23, CDC42EP5, CDK4, CPVL, CTBS, CYBB, DDX43, DNAJC13, DUSP5, DUSP6, EEF1A1, EML4, F13A1, F8A3, FNIP2, FOLR2, GALE, GALNT5, GAS2L3, GPR183, H1-2, H1-3, H1-4, H1-5, H2AC18, H2AC8, H2BC11, H2BC14, H2BC17, H2BC18, H2BC21, H2BC26, H2BC5, H2BC9, H3C14, H3C15, HERC5, HLA-F, HMG20A, HMGN1, ID2, IDH1, IFNGR1, JMJD1C, KLF4, LGALS3, LILRB5, LIPA, LOX, LPAR6, LY75, MAP3K1, MAP3K8, MATN3, MFSD1, MFSD2A, MPEG1, MS4A4A, NCSTN, NPC2, NR4A1, NRAS, PABIR3, PATL2, PBK, PELI1, PLGRKT, PORCN, PRCP, PRMT6, PSMB9, PTGER4, RAB3GAP2, RGL1, RNASE1, RNF138, RPL22L1, RTP4, SLC9A9, SNX6, STOML1, STX12, TFCP2, TMEM176B, TMEM179B, TMEM231, TREX1, TSC22D1, VAMP8, WDR36, WEE1, WSB1, ZFP36L2, ZNF280C, ZNF442

Column: 41467_2023_42825_MOESM13_ESM.xlsx-Module_47-FAM214B
Caption: 55 co-expressed gene modules ranging from 27 to 764 genes in size (Supplementary Data **10**)  Supplementary Data 10
Genes (81): ABCC3, ADISSP, ANPEP, AP1B1, ATF6B, AURKB, CAD, CASTOR1, CORO7, CUEDC2, CYB5D2, DCAF15, DEF6, DGCR2, DGCR6L, DPP7, EBI3, EIPR1, EMC10, EPOR, EPPK1, FCGBP, FIBP, FKBPL, FLYWCH2, FOXO3B, G6PC3, GALK1, GALT, GPAA1, IDUA, INPP5D, ITGB4, JMJD7, KCNK15, KDM2B, KMT5C, LMF2, MPDU1, MST1, MYO15B, NAGA, NIT1, NMRAL1, NSMCE1, PEX10, PHLDB3, PLCB2, PLSCR3, PPM1M, PSEN2, RABGGTA, RASSF7, RBFA, RDH13, RFNG, RNF166, RNPEP, SH3BP1, SLC25A29, SLC25A6, SNX8, ST3GAL4, TAB1, TAPBPL, TEX264, TMEM175, TMEM205, TMEM9, TMTC4, VPS28, WDFY2, WDR54, XRCC1, XYLT2, YJU2, ZMYM3, ZNF177, ZNF512B, ZNF707, ZNF775

Column: 41467_2023_42825_MOESM13_ESM.xlsx-Module_48-BAIAP2L1
Caption: 55 co-expressed gene modules ranging from 27 to 764 genes in size (Supplementary Data **10**)  Supplementary Data 10
Genes (84): ADA2, ADAMTS8, AP2A2, ARHGAP23, ARHGEF3, ARL4A, ARSA, ATP7B, ATRN, AZIN2, BCKDK, BMAL2, BTN3A1, C1QTNF5, CAMK1, CAPN5, CCDC159, CDH11, CFB, COTL1, CTSH, CYB561, DCTD, DHCR7, DHX58, EBP, EFR3B, FAAP100, FADS1, FAM124A, FGF1, FSCN1, FXYD5, GM2A, HLA-B, HMOX2, HSD17B14, IDNK, IFI35, IFI44L, KLHL3, LDLR, LPAR5, LY6E, MARCHF9, MOV10, MTMR12, NAV1, NEK6, NIPSNAP1, NOL4L, OASL, PARP14, PFKL, PKM, PLAAT4, PRAF2, RAB36, RBP1, RUNDC3B, S100A16, SARDH, SGSH, SHFL, SHISAL1, SLC24A1, SLC25A15, SLC2A1, SLC31A1, SLC44A3, SLCO2A1, SLCO2B1, SPATA13, SULF2, SYNJ2, TAPBP, TBC1D10A, TCN2, THEM6, TNFRSF14, TSR2, TTC28, USP18, YEATS2

Column: 41467_2023_42825_MOESM13_ESM.xlsx-Module_49-SPATA20
Caption: 55 co-expressed gene modules ranging from 27 to 764 genes in size (Supplementary Data **10**)  Supplementary Data 10
Genes (63): AGAP9, AKAP17A, ARHGAP22, ARSB, C17orf107, CALML4, CCDC102B, CCDC191, CCS, CDK3, CDPF1, CFAP36, CFAP91, CLBA1, CPS1, CUL9, DGKA, DNAJC25-GNG10, DTD1, ELP1, EPB41L3, ERAP2, EXOG, FAM156A, FBXW8, FRMD4A, GOLGA8A, GSS, HAUS7, IFT27, KIAA1614, LRP8, MAP3K12, MATCAP1, MINDY4, MUC1, MYL5, NISCH, NRBP2, NUAK2, PAOX, PARP3, PLD2, PMF1, PTPRE, SCARB1, SLC37A4, SLC39A11, SLC50A1, SPAG8, SSBP3, STK36, STRIP1, SULF1, TPK1, TRANK1, TSNAXIP1, TSPYL5, ULK4, VAV2, XRCC4, ZKSCAN1, ZNF76

Column: 41467_2023_42825_MOESM13_ESM.xlsx-Module_50-SCIN
Caption: 55 co-expressed gene modules ranging from 27 to 764 genes in size (Supplementary Data **10**)  Supplementary Data 10
Genes (58): AGAP3, AMPD2, BBLN, CBX4, COL5A3, CSNK1G2, CTIF, EML2, ENTPD6, ERCC1, EVL, FBF1, FKBP8, FZR1, GBGT1, GPSM1, GUK1, HAGHL, HDGFL2, IFT140, KATNB1, LRSAM1, MAP1LC3A, MAPK8IP3, MINK1, MOSPD3, MROH1, MVD, NCKAP5, NCKIPSD, PAFAH1B3, PLEKHG5, PLPPR2, PRXL2B, RAB7B, RAD9A, RASSF4, REC8, RHPN1, SGSM2, SH3GLB2, SHF, SORD, SRC, SYNGAP1, TCEA2, TGFB2, TLE2, TMEM222, TSPAN33, TUBG2, VPS37B, VPS9D1, WASHC1, WWOX, ZFYVE28, ZMIZ2, ZNF469

Column: 41467_2023_42825_MOESM13_ESM.xlsx-Module_51-REXO5
Caption: 55 co-expressed gene modules ranging from 27 to 764 genes in size (Supplementary Data **10**)  Supplementary Data 10
Genes (61): ACBD4, ACOX3, AMDHD2, ANKRA2, ANKRD44, ARHGAP1, ARMCX5, ASMTL, ATG7, B3GALT4, C1orf56, C5, CBLN3, CHLSN, CSAD, CZIB, DBP, DORIP1, FHIT, GGTA1, GLI4, GOLGA8N, GOLGA8R, KIF23, LTBP4, MANBAL, MEGF6, MGMT, MTCP1, MVK, NEK3, NEMP2, PDLIM7, PDPK1, PIGB, PLD1, PLEKHH2, POLG2, PPA2, RAB34, RBM43, SETD4, SLC16A5, SLC2A4RG, SUMF1, TFAP2C, TIRAP, TPCN1, TSPAN4, TTC14, TTC21A, TTLL3, TVP23C, ZBTB8A, ZDHHC1, ZMYND15, ZNF235, ZNF43, ZNF449, ZNF572, ZSCAN18

Column: 41467_2023_42825_MOESM13_ESM.xlsx-Module_52-KLHL13
Caption: 55 co-expressed gene modules ranging from 27 to 764 genes in size (Supplementary Data **10**)  Supplementary Data 10
Genes (61): ACAD11, ADSS2, ANXA4, ARL2, ATRAID, CAAP1, CENPP, CLYBL, CNTRL, CROT, DERA, DHFR2, DHTKD1, DMAC1, ELP6, ERCC3, ERCC8, ERGIC3, ERLIN2, EXOC1, FAM76A, FPGT, FUBP3, GINM1, HMGCL, ITFG2, KIF22, KIF2C, MBOAT1, MR1, MTFMT, PIK3R4, POLH, PPCS, PTER, PXMP4, SCP2, SCPEP1, SHLD2, SKP2, SNX17, SPIN4, SRBD1, STMP1, TIMP2, TMEM14C, TMEM18, TMEM209, TMEM60, TRAPPC2L, UPK3BL1, USP40, VMAC, VPS25, VPS4B, VRK2, ZFPM1, ZMYM6, ZNF136, ZNF225, ZNF75D

Column: 41467_2023_42825_MOESM13_ESM.xlsx-Module_53-ARSD
Caption: 55 co-expressed gene modules ranging from 27 to 764 genes in size (Supplementary Data **10**)  Supplementary Data 10
Genes (59): ABHD14B, ACCS, ACP2, ACTR1B, AGAP5, AMT, APH1A, ARPIN, CAPNS1, CCDC170, CTSO, D2HGDH, DNAH1, ERMAP, ETFB, EXOSC7, FANCD2, FUCA1, GALNT12, GLT8D1, HGSNAT, IFFO1, IFT52, IMPACT, IQCH, KYAT3, LDB1, MAN1B1, NDUFAF3, NHLRC3, NKTR, NLRX1, OSGEP, PAQR7, PARPBP, PGAP2, PGAP3, PLEKHG4, PPOX, RBBP9, RIOX1, SLC35B2, SLC44A2, SNX29, STAT1, SULT1C2, SUMF2, TK2, TMBIM4, TMEM187, TRAPPC4, UROD, VMA22, WDR35, WNT9A, XYLB, ZC4H2, ZMAT1, ZWILCH

Column: 41467_2023_42825_MOESM13_ESM.xlsx-Module_54-DVL2
Caption: 55 co-expressed gene modules ranging from 27 to 764 genes in size (Supplementary Data **10**)  Supplementary Data 10
Genes (30): ACP5, ASB13, ETFBKMT, GCHFR, GGACT, GLMP, HACL2, HAUS1, HLA-DMB, KLF2, LEPROT, LRRK2, NUDT14, NUDT18, NUDT7, ORAI3, PECR, RCSD1, RECK, RHOD, SCRN2, SELENOP, SLC35D2, SLC66A3, SPMIP4, TMEM115, TMEM37, TYSND1, UQCC5, ZKSCAN4

Column: 41467_2023_42825_MOESM13_ESM.xlsx-Module_55-HEATR5B
Caption: 55 co-expressed gene modules ranging from 27 to 764 genes in size (Supplementary Data **10**)  Supplementary Data 10
Genes (24): ACE, APOBEC3C, APOBEC3F, CMPK2, DDX60, DDX60L, EIF2AK4, EPHX2, FAM111A, GSTK1, KCTD10, LIMA1, LRBA, LRMDA, OAS1, PARP4, PGLS, PRTG, RAD51B, RSAD2, SLFN13, TRIM34, TRIM38, TRIM6

Column: 41467_2023_42825_MOESM9_ESM.xlsx-CD8_T_cell_1-Wilcoxon_Rank_Sum_Test_implemented_in_Seurat_FindMarkers
Caption: performed iterative clustering of the T cells in our dataset and resolved them into **6**  Supplementary Data 6
Genes (15): BCL2, CAMK4, CASK, ERN1, HIBCH, IL7R, NFIA, NR3C2, PAG1, RASGRF2, RBMS1, RUNX2, SERINC5, TC2N, THEMIS

Column: 41467_2023_42825_MOESM9_ESM.xlsx-CD8_T_cell_2-Wilcoxon_Rank_Sum_Test_implemented_in_Seurat_FindMarkers
Caption: performed iterative clustering of the T cells in our dataset and resolved them into **6**  Supplementary Data 6
Genes (122): ARHGDIB, ARIH1, ATF7IP, ATP11B, ATP1B3, AUTS2, BORCS5, BRD1, BTG1, BTG3, CAPZA1, CCNH, CCNL1, CCNT1, CD69, CEMIP2, CHD1, CLEC2B, CNOT6L, CRYBG1, CXCR4, CYTH1, DDX3Y, DUSP2, DUSP5, ELL2, EML4, ESYT2, EZR, FNBP1, FOSB, FRMD4B, FYN, G3BP2, GGA2, GNA13, GPCPD1, GSPT1, H1-3, H2AC6, H3-3B, HERPUD1, HERPUD2, HSPA5, HSPA9, ID2, IFNGR1, IL18RAP, INSIG1, JUNB, JUND, KMT2E, LEPROTL1, LITAF, MALT1, MIER1, MORF4L1, NAMPT, NDEL1, NDFIP1, NFKBIZ, NIBAN1, NR4A2, NUP98, PABPC1, PDE7A, PDIA3, PER1, PFKFB3, PHF20, PIK3R1, PPP1CB, PPP1R16B, PRMT9, PSME4, PTPN22, RAB8B, RANBP2, RAP1B, RASA2, REL, RHOH, RNF149, RNF19A, RORA, RUNX3, SAMSN1, SARAF, SH2D2A, SIK3, SLC2A3, SLC38A1, SLC7A5, SMAP2, SMCHD1, SREBF2, SRSF7, STAT4, STK17B, SYAP1, SYTL3, TENT5C, TNFRSF1B, TOB1, TOP1, TPM4, TRA2B, TRPC4AP, TSC22D3, UBE2B, USP36, VPS37B, XPO6, YES1, YPEL5, YTHDC1, YWHAZ, ZBED4, ZFP36, ZFP36L2, ZFPM1, ZNF331

Column: 41467_2023_42825_MOESM9_ESM.xlsx-CD8_T_cell_3-Wilcoxon_Rank_Sum_Test_implemented_in_Seurat_FindMarkers
Caption: performed iterative clustering of the T cells in our dataset and resolved them into **6**  Supplementary Data 6
Genes (27): BCAS2, CACYBP, CHORDC1, CLK1, CSF1, DEDD2, DNAJA1, DNAJB1, DNAJB6, DOK2, DUSP1, HSP90AA1, HSP90AB1, HSPA1A, HSPA1B, HSPA8, HSPB1, HSPD1, HSPE1-MOB4, HSPH1, PPP1R15A, PTGES3, SERPINH1, STIP1, TCP1, UBC, USPL1
